Paper: PMC6884804
Source: Rummagene, which extracts columns of genes from supplementary tables. Genes are given as human symbols even where the study used another organism, and not in the table's order.

Column: 12958_2019_Article_546.nxml--Gene
Caption: From the PPI network analysis, **1**  Node genes measured in three indexes (top 15)C3CXCL10CXCL9CXCL11CXCL13PTPRCMRPS16LYZCD81GNG11GBP1CD86B2MTAS2R3P2RY14
Genes (15): HLA-B, B2M, PTPRC, HLA-DQA2, HLA-DRB5, HLA-F, CXCL11, HLA-C, GBP1, CXCL10, HLA-E, CXCL9, HLA-A, CD86, HLA-DRB1

Column: 12958_2019_Article_546.nxml--Gene_1
Caption: From the PPI network analysis, **1**  Node genes measured in three indexes (top 15)C3CXCL10CXCL9CXCL11CXCL13PTPRCMRPS16LYZCD81GNG11GBP1CD86B2MTAS2R3P2RY14
Genes (15): SOD2, C3, MRPS16, CTSK, PTPRC, DCN, FOXO1, IGFBP1, RBM8A, CXCL9, IGFBP7, CXCL10, MGP, HLA-DRB1, NDUFA1

Column: 12958_2019_Article_546.nxml--Gene_2
Caption: From the PPI network analysis, **1**  Node genes measured in three indexes (top 15)C3CXCL10CXCL9CXCL11CXCL13PTPRCMRPS16LYZCD81GNG11GBP1CD86B2MTAS2R3P2RY14
Genes (15): CXCL10, MRPS16, CXCL11, LYZ, TAS2R3, CD86, PTPRC, GNG11, GBP1, C3, B2M, P2RY14, CXCL9, CD81, CXCL13
